Paper: PMC7619598
Gene lists read by software from the paper's tables and supplementary files (Rummagene). Names were converted to human gene symbols, whatever the organism studied; row order is not kept.

Column: v1.xml-Table_1-Transcription_Factor
Genes (8): ATF3 CREB1 ELK1 ETS1 SP1 SRF STAT3 TP53

Column: EMS213867-suppement-Supplementary_Materials.pdf-2-Transcription
Genes (6): CREB1 ELK1 SP1 SRF STAT3 TP53
